Gene lists read by software from the paper's tables and supplementary files (Rummagene). Names were converted to human gene symbols, whatever the organism studied; row order is not kept.

Genes (14): ACTB, CARD11, CCL5, CCR5, CLDN5, CX3CR1, CXCL13, IFNB1, IL6, MMP9, OCLN, P2RY12, TMEM119, TNF
Column: v1.xml-Table_1-Gene

Paper: PMC13643516
